Paper: PMC9308200
Source: Rummagene, which extracts columns of genes from supplementary tables. Genes are given as human symbols even where the study used another organism, and not in the table's order.

Column: 12958_2022_978_MOESM6_ESM.xlsx-Sheet1-Unnamed_1
Caption: least four-fold higher in human testis than any other tissue (Fig. 4C) (Supplementary Table **5**)  Additional file 6: Supplementary Table 5. Target genes of tRF-Pro-AGG-003 and tRF-Val-AAC-010 enriched in the testis
Genes (24): ACTRT3, AHRR, ATP8B3, C5orf47, CLPB, COX8C, DAZL, FIMP1, GLT6D1, H2BW2, KASH5, LDHC, MAGEA3, MAGEA6, MCMDC2, MS4A6E, OR51A7, OR6P1, PCSK4, PHF7, PRM2, PSMA8, SPATA31D3, TP53TG5
